Paper: PMC11508205
Source: Rummagene, which extracts columns of genes from supplementary tables. Genes are given as human symbols even where the study used another organism, and not in the table's order.

Column: ijms-25-11186.nxml-Table_2-Universal_Protein_Name_13
Genes (38): FAU, RPL10A, RPL11, RPL3, RPL4, RPL8, RPL9, RPS10, RPS11, RPS12, RPS13, RPS14, RPS15, RPS15A, RPS16, RPS17, RPS18, RPS19, RPS2, RPS20, RPS21, RPS23, RPS24, RPS25, RPS26, RPS27, RPS27A, RPS28, RPS29, RPS3, RPS3A, RPS4X, RPS5, RPS6, RPS7, RPS8, RPS9, RPSA

Column: ijms-25-11186.nxml-Table_2-Ca_Gene_Names
Genes (27): FAU, RPL10A, RPL11, RPL3, RPL4, RPS10, RPS11, RPS12, RPS13, RPS14, RPS15, RPS17, RPS18, RPS19, RPS20, RPS21, RPS23, RPS24, RPS25, RPS26, RPS27, RPS28, RPS29, RPS3, RPS4X, RPS5, RPS6

Column: ijms-25-11186.nxml-Table_2-Sc_Gene_Names
Genes (32): FAU, RPL11, RPL3, RPL4, RPL9, RPS10, RPS11, RPS12, RPS13, RPS14, RPS15, RPS16, RPS17, RPS18, RPS19, RPS2, RPS20, RPS21, RPS23, RPS24, RPS25, RPS26, RPS27, RPS28, RPS29, RPS3, RPS4X, RPS5, RPS6, RPS7, RPS8, RPS9

Column: ijms-25-11186.nxml-Table_2-Universal_Protein_Name
Genes (36): RPL10, RPL12, RPL13, RPL13A, RPL14, RPL15, RPL17, RPL18, RPL18A, RPL19, RPL21, RPL22, RPL23, RPL24, RPL26, RPL27, RPL27A, RPL29, RPL30, RPL31, RPL32, RPL34, RPL35, RPL35A, RPL36, RPL36A, RPL37, RPL37A, RPL38, RPL39, RPL41, RPL5, RPL6, RPL7, RPL7A, RPLP0

Column: ijms-25-11186.nxml-Table_2-Ca_Gene_Names_1
Genes (31): RPL10, RPL12, RPL13, RPL14, RPL15, RPL17, RPL18, RPL19, RPL21, RPL22, RPL23, RPL24, RPL26, RPL27A, RPL28, RPL29, RPL30, RPL31, RPL32, RPL34, RPL35, RPL36, RPL37, RPL38, RPL39, RPL5, RPL6, RPL7, RPL8, RPLP1, UBA52

Column: ijms-25-11186.nxml-Table_2-Sc_Gene_Names_1
Genes (33): RPL10, RPL12, RPL13, RPL14, RPL15, RPL17, RPL18, RPL19, RPL21, RPL22, RPL23, RPL24, RPL26, RPL27, RPL28, RPL29, RPL30, RPL31, RPL32, RPL34, RPL35, RPL36, RPL37, RPL38, RPL39, RPL41, RPL5, RPL6, RPL7, RPL8, RPLP0, RPLP1, UBA52
